Paper: PMC11295574 (part 2 of 13)
Gene lists read by software from the paper's tables and supplementary files (Rummagene). Names were converted to human gene symbols, whatever the organism studied; row order is not kept.

Column: mmc3.xlsx-Table_S3-Unnamed_4
Genes (813): A2ML1, ABCC11, ABHD3, ABTB2, ACACB, ACER1, ACKR3, ACOT11, ACOT4, ACRBP, ACSBG1, ACSF2, ACTMAP, ACTRT3, ADA, ADAMTS9, ADGRA3, ADGRG1, ADORA2B, ADRB1, ADRB2, ADSS1, AEBP1, AGTRAP, AHCTF1, AHNAK, AHSA1, AHSG, AIFM3, AIPL1, AK4, AKAP3, ALDH1L1, ALDH3B1, ALKAL1, ALPL, AMOT, ANAPC16, ANKRD2, ANKRD62, AOX1, APCDD1, APEX2, APOE, APOLD1, APTX, AR, ARF3, ARHGEF10, ARHGEF16, ARHGEF26, ARMC5, ARSJ, ASAP3, ASB4, ASPNAT, ATAD3C, ATF3, ATP13A4, ATP13A5, ATP1A4, ATP2C1, ATP2C2, AVIL, AXDND1, AXL, B3GNT6, BACE2, BAG3, BANF2, BANP, BCAN, BCR, BID, BIRC7, BMP7, BMPR1B, BOC, BOLL, BRDT, BTBD17, C19orf18, C19orf38, C1QL2, C1orf185, C3orf22, C6orf132, CA12, CABLES1, CACHD1, CALCB, CAMK2G, CAPN11, CAPN8, CAPSL, CARD9, CARS1, CASP5, CASP7, CASQ1, CASTOR1, CATSPER4, CBS, CCDC121, CCDC13, CCDC190, CCDC33, CCDC62, CCDC8, CCDC88C, CCNP, CCT4, CD14, CD180, CD38, CD68, CDC14A, CDC42EP4, CDCA5, CDH15, CDH26, CDKL4, CDKN2C, CECR2, CENPL, CEP152, CFAP141, CGAS, CGNL1, CHADL, CHDH, CHORDC1, CHRDL1, CHRNA5, CHST1, CHST11, CHST13, CILP, CLDN14, CLEC18A, CLEC18B, CLEC4F, CLK3, CLMB, CLU, CMYA5, CNFN, CNN1, CNN2, CNN3, CNTFR, COL23A1, COL5A3, CORO7, COXFA4L3, CPA2, CPA3, CPLANE2, CPT1A, CRB2, CRYAB, CRYZ, CSF1, CST3, CTF1, CXCL2, CXCL3, CYP2B6, CYP2S1, CYP39A1, CYP3A4, CYP4B1, CYP4F11, DAND5, DCDC1, DCSTAMP, DDC, DDIAS, DGKG, DGKZ, DGLUCY, DHDH, DHFR, DHFR2, DHH, DHRS3, DIO2, DMRTA2, DNAH12, DNAJA1, DNAJA4, DNAJB1, DNAJB13, DNAJB2, DNAJB6, DNAJC24, DNAJC4, DNLZ, DNTTIP2, DTHD1, DTX1, DUOXA1, EBF2, EDAR, EEF1E1, EEF2KMT, EEIG1, EFCAB8, EFEMP1, EFHD1, ELOVL5, EMID1, EMILIN1, EML3, EMX2, ENDOU, ENGASE, ENO3, EPAS1, EPHA2, EPHX1, ETNPPL, EVC, EVC2, EYA1, EYA2, EZR, F5, FAM107A, FAM117A, FAM167A, FAM184A, FAM81B, FANCD2OS, FAP, FAS, FAT1, FBXL14, FBXO39, FCGR2B, FERMT3, FGF2, FGF6, FGFR1, FGFR3, FGR, FKBP4, FOXO1, FOXO4, FOXP4, FSCN3, FSTL1, FUT6, FXYD1, FXYD3, FZD8, G0S2, GAGE10, GAL3ST2, GASK1A, GATM, GBP3, GCNA, GDF11, GDF7, GDPD4, GFRA3, GGT1, GINS2, GJA1, GLI2, GLI3, GLUD1, GLUD2, GMFG, GMPPB, GNA14, GNAO1, GNG12, GNG7, GNLY, GPBP1, GPHRA, GPR35, GRAMD2B, GRB7, GRIN2C, GRK7, GRTP1, GYS1, GZMM, HAPLN3, HEATR5A, HEBP2, HES1, HES2, HGF, HIBCH, HK3, HMCN2, HMGB1, HMX1, HOPX, HORMAD1, HPX, HRH1, HS3ST3A1, HS3ST3B1, HSD17B14, HSD3B7, HSP90AA1, HSPA4, HSPA4L, HSPA6, HSPA8, HSPA9, HSPB1, HSPB6, HSPB8, HSPD1, HSPE1, HSPE1-MOB4, HSPH1, HTR3E, HUNK, HVCN1, HYPK, IFFO2, IFITM2, IFITM3, IGDCC3, IGFN1, IHH, IL12RB1, IL17RB, IL17RC, IL17RE, IL18BP, IL20RB, IL27, IL33, INCA1, INSC, IRAG1, IRF2, IRF7, ITGB7, ITIH4, JDP2, JMJD6, JUN, KANK1, KANSL1L, KATNAL2, KCNJ14, KCNK5, KCNK7, KCNN3, KCTD11, KCTD15, KIAA1210, KIF14, KLF15, KLHL25, KLK14, KNL1, KPNA7, LAG3, LAMA1, LAMB2, LAMB3, LAMB4, LAMP5, LARP4, LAT2, LATS2, LCN12, LCTL, LDHD, LDLR, LETM1, LFNG, LGALS1, LGALS12, LGALS4, LGR4, LGR6, LHX2, LIPG, LMAN1L, LMO1, LOXL1, LRIG1, LRP1, LRP10, LRRC23, LRRN4CL, LSMEM2, LTBP1, LTF, LYVE1, LYZL4, MACF1, MAFA, MAFF, MAP3K6, MAPK4, MAPKAPK3, MARVELD2, MBD3, MBNL2, MBOAT7, MC1R, MCRIP1, MDK, MED16, MED7, MERTK, MEST, METRN, MFAP3L, MFGE8, MGAM, MGAM2, MGLL, MIB1, MID1, MISP, MKNK2, MLC1, MMD2, MMP14, MMRN1, MMRN2, MPP4, MPV17L2, MRPL18, MRPS17, MRPS6, MS4A12, MSI1, MSI2, MSX1, MT1G, MT3, MT4, MTX1, MUC1, MUC16, MYH14, MYH9, MYOC, MYOM1, MYOZ1, NACC2, NCAN, NCCRP1, NCF1, NDRG2, NDUFC2-KCTD14, NEB, NEK6, NFAT5, NFKB2, NHERF1, NIBAN3, NID1, NKAIN4, NKRF, NMB, NOD2, NOP56, NOP58, NOTCH1, NOTUM, NOXRED1, NPAS2, NPC1L1, NPIPB6, NPIPB9, NR1D1, NR2E1, NR4A1, NR4A3, NT5E, NTSR2, NUCB1, NUDC, NWD1, NXPE2, NXT2, OAF, ODAD3, OIT3, OLFM2, OPLAH, OSBPL1A, OSBPL3, OTX1, P2RY1, P4HA1, PALLD, PALM, PAPLN, PARD3, PARS2, PAX6, PAX8, PCBD1, PDE6G, PDLIM3, PDXK, PDYN, PEAK3, PER1, PER3, PGA4, PGCKA1, PGF, PGK1, PHF21B, PHGDH, PHYHD1, PI15, PIEZO1, PIH1D1, PIH1D2, PIP5KL1, PIWIL3, PLA2G12B, PLA2G5, PLAAT2, PLCD1, PLCG1, PLGLB2, PLIN4, PLOD1, PLOD3, PLTP, PLXNB1, PMFBP1, PMVK, PNLDC1, POFUT3, POLR3H, PON1, POR, POTEI, POU2F3, PPIC, PPP1R15B, PPP1R3A, PPP1R3D, PPP1R42, PPP2CB, PRAMEF6, PRDM16, PRDX6, PRELID3B, PREX1, PREX2, PRKAG3, PRKD2, PROCA1, PRODH, PROKR2, PRR5, PRSS35, PRTN3, PSD2, PSPN, PTGES3, PTH1R, PTPN6, PTPRCAP, PYGL, PYGM, RAB13, RAB39A, RAB44, RAMP1, RANBP3L, RANGAP1, RAPGEF3, RBAK-RBAKDN, RBPMS2, RCN1, RELB, RELT, RFX2, RFX4, RGL3, RGMA, RGR, RGS20, RHBDL3, RIPOR3, RND1, RNF122, RPL17-C18orf32, RRBP1, RREB1, RTEL1, RUVBL2, RYR3, S100A1, S100A13, S100A14, S100A2, S1PR1, S1PR3, SACK1A, SACK1C, SACK1E, SALL3, SASH1, SAXO1, SCARA3, SCD5, SCNN1B, SCT, SEC14L2, SEC14L6, SEL1L3, SENP3, SEPTIN9, SERHL2, SERPINA12, SERPINE2, SERPINH1, SERTAD3, SESN2, SFN, SFXN5, SGCA, SH2D4A, SH3BGR, SH3BP2, SH3PXD2B, SHBG, SHCBP1L, SHD, SIK1, SIRPA, SIX4, SLA2, SLBP, SLC13A5, SLC15A2, SLC1A3, SLC25A18, SLC25A25, SLC25A31, SLC25A33, SLC25A48, SLC27A1, SLC39A12, SLC39A4, SLC3A2, SLC45A2, SLC4A1, SLC4A2, SLC52A1, SLC5A2, SLC6A2, SLC7A10, SLC7A5, SLC7A9, SLCO1C1, SMAD1, SMIM20, SMN1, SMO, SNAP23, SNRPA, SNTA1, SNTN, SNX31, SNX33, SOD1, SOD3, SORBS1, SORCS2, SOX21, SPACDR, SPATA25, SPATA3, SPATA32, SPECC1L, SPEM1, SPINK13, SPMIP6, SPRING1, SPRY1, SPRY2, SPX, SQOR, ST13, ST6GALNAC6, STAT2, STC2, STIP1, STON2, STOX1, STX11, STX4, SULT2A1, SULT6B1, SYCE2, SYDE1, SYNM, SYPL2, SYTL4, TAF1L, TAOK3, TBC1D10A, TBPL2, TCEA3, TCF7L1, TCL1B, TCP1, TDRD1, TEAD3, TECR, TEN1, TENT4B, TEX22, TFCP2L1, TLE3, TMC4, TMEM100, TMEM123, TMEM139, TMEM150B, TMEM154, TMEM212, TMEM221, TMEM225B, TMEM238, TMEM243, TMEM51, TMEM79, TMEM95, TMPRSS15, TMPRSS4, TMPRSS9, TMT1A, TNFRSF8, TNIP3, TNNC2, TOB2, TOM1L2, TP53, TPP1, TPST2, TRAF1, TRAF2, TRAT1, TRIB1, TRIM50, TRIM65, TRIP6, TSACC, TSGA13, TSHZ1, TSKU, TST, TTLL6, TTPA, TTYH1, TUBA1C, TULP2, TXNL4B, UBXN2A, UNC13D, USPL1, UTF1, VASN, VHLL, VILL, VWA3B, WDR45, WDR86, WFDC1, WHRN, WNK4, WNT7B, WWC1, XG, XRCC3, YAP1, ZBTB7B, ZFAND2A, ZFHX4, ZFYVE21, ZHX2, ZIC5, ZMIZ1, ZNF296, ZNF324B, ZNF385A, ZNF423, ZNF442, ZNF492, ZNF516, ZNF600, ZNF701, ZNF703, ZNF79, ZNF792, ZNF83, ZNF844, ZNRF3

Column: mmc3.xlsx-Table_S3-Unnamed_5
Genes (1418): A2ML1, AASS, ABCA1, ABCC4, ABCC9, ABCD2, ABHD1, ABHD15, ABI1, ABLIM1, ABR, ACAA2, ACACB, ACADVL, ACBD7, ACE2, ACKR2, ACKR3, ACO2, ACOT1, ACOT11, ACOT9, ACOX2, ACP3, ACP5, ACP6, ACSBG1, ACSF2, ACSL6, ACSM2A, ACSS1, ACSS3, ACTMAP, ADAMTS9, ADAMTSL4, ADAMTSL5, ADCY8, ADCYAP1R1, ADD3, ADGRA3, ADGRB1, ADGRG1, ADGRV1, ADHFE1, ADIRF, ADORA2B, ADRB2, AEBP1, AFF1, AGBL2, AGFG2, AGL, AGMO, AGT, AGTR1, AGTRAP, AHCYL1, AHCYL2, AHNAK, AIF1L, AIFM3, AK4, AKR7A3, ALB, ALDH1A1, ALDH1L1, ALDH2, ALDH3B1, ALDH6A1, ALDH7A1, ALPL, AMOT, AMZ2, ANGPT1, ANGPTL4, ANKDD1A, ANKFN1, ANKHD1, ANKK1, ANKRD45, ANKRD9, ANO8, ANOS1, ANTXR1, APC, APC2, APCDD1, APLN, APLNR, APOE, APOL6, AQP1, AQP4, AQP6, AR, ARAP1, ARAP2, ARHGAP24, ARHGAP31, ARHGAP42, ARHGAP5, ARHGEF10, ARHGEF10L, ARHGEF17, ARHGEF26, ARHGEF4, ARHGEF40, ARHGEF6, ARMC12, ARMC3, ARMH1, ARR3, ARRDC4, ARSD, ARSJ, ART4, ARVCF, ASAP2, ASAP3, ASB4, ASPH, ASPNAT, ATF7-NPFF, ATOH8, ATP10B, ATP13A4, ATP13A5, ATP1A2, ATP1A4, ATP1B2, AVIL, AWAT1, AXDND1, AXL, B3GALT1, B3GALT5, B3GAT2, B3GNT9, BAALC, BAMBI, BATF2, BAZ2B, BBOX1, BBS2, BCAN, BCAR3, BCAT2, BCKDHB, BCL2, BCL2L12, BCL6, BDH2, BEND7, BEST3, BHLHE40, BHMT, BHMT2, BICC1, BICD1, BIRC7, BMP2K, BMP7, BMPR1A, BMPR1B, BOC, BST2, BTBD17, C10orf105, C10orf143, C11orf65, C16orf89, C16orf96, C19orf18, C19orf67, C1QTNF1, C1QTNF6, C1QTNF8, C1orf185, C1orf198, C1orf54, C1orf87, C22orf31, C2orf72, C2orf76, C4orf36, C5, C9orf43, CACHD1, CACNB2, CADM1, CALCRL, CALML6, CAMK2G, CAPG, CAPN2, CAPN8, CAPN9, CAPS, CASKIN2, CASP7, CASTOR1, CAT, CBR3, CBS, CCDC102A, CCDC15, CCDC154, CCDC159, CCDC160, CCDC17, CCDC170, CCDC190, CCDC194, CCDC8, CCDC80, CCDC9B, CCN1, CCN6, CCT6B, CD101, CD109, CD302, CD38, CD40, CD44, CD72, CD99, CDC14A, CDC42EP4, CDCA7L, CDH20, CDH24, CDH26, CDH4, CDHR3, CDK2AP1, CECR2, CEP152, CEP85L, CFAP126, CFAP210, CFAP47, CFAP54, CFAP70, CFI, CGNL1, CHDH, CHI3L1, CHI3L2, CHKA, CHPT1, CHRDL1, CHRDL2, CHST3, CHST4, CHST7, CIB1, CIMAP3, CIMIP6, CKB, CLDN10, CLEC3A, CLEC5A, CLMB, CLTRN, CLU, CLYBL, CMYA5, CNGA3, CNN3, CNPY1, CNTFR, COL16A1, COL27A1, COL28A1, COL4A5, COL4A6, COL5A3, COPZ2, CPAMD8, CPE, CPN2, CPQ, CPSF4L, CPT1A, CPT2, CRACR2B, CRADD, CRB1, CRB2, CRISP1, CRLF1, CRYAB, CRYBB3, CRYGN, CRYL1, CSF1, CSGALNACT1, CSNK1A1L, CSPG5, CSRNP1, CSRP1, CST3, CTDSP1, CTH, CTNNA2, CTNND2, CTRC, CTSH, CTSO, CTXND1, CUBN, CXCL2, CXCL3, CXCL5, CXXC5, CYBRD1, CYP11A1, CYP27A1, CYP2J2, CYP3A43, CYP4F11, CYP4F12, CYP4F2, CYP4F3, CYP7B1, CYSTM1, D2HGDH, DAAM2, DARS1, DBI, DBX2, DCLK2, DDAH1, DDIT4, DDIT4L, DDO, DDR2, DDX59, DDX60, DECR1, DGKG, DGLUCY, DHRS3, DHRS4, DHX58, DIAPH3, DIO2, DIPK1C, DISP3, DMGDH, DMPK, DMRTA1, DNAH7, DNAI2, DNAI3, DNAJB13, DNASE2, DNHD1, DOCK1, DOCK7, DPF3, DPH6, DPP10, DPP7, DRC10, DRC11, DRD4, DRGX, DST, DTHD1, DTNA, DTX3L, DYNC2H1, DYNLRB2, EAF2, ECHDC2, EDEM2, EDNRB, EEPD1, EFCAB11, EFEMP1, EFEMP2, EFHB, EFHC2, EFHD1, EFR3B, EGLN3, EHD2, EHHADH, ELN, ELOVL2, ELP4, EMID1, EMILIN1, EML3, EMP3, EMX2, ENDOU, ENHO, ENKUR, ENO1, ENO3, ENTPD1, ENTPD2, ENTREP1, EOGT, EPCIP, EPHB1, EPHB4, EPHX1, EPHX2, EPM2A, EPOR, ERAP2, ERBB2, ERI3, ERLIN2, ERMAP, ETFA, ETNPPL, ETV1, EVA1A, EVC, EVC2, EYA1, EYA2, EZR, F11, F3, F5, FABP1, FADS1, FADS2, FAH, FAM107A, FAM111A, FAM151A, FAM167A, FAM171A1, FAM180B, FAM181A, FAM181B, FAM184A, FAM227A, FAM227B, FAM240C, FAM86B2, FANK1, FAS, FAT1, FAT3, FAXDC2, FBXL7, FBXO2, FBXO24, FBXO39, FCGRT, FCN2, FERMT2, FGD4, FGD6, FGF1, FGF2, FGFR1, FGFR2, FGFR3, FGFRL1, FGGY, FGL1, FHIT, FIBIN, FIGN, FITM1, FKBP10, FLVCR2, FMN2, FMO4, FNBP1, FNDC7, FOS, FOSB, FOXO1, FREM2, FRMPD2, FSTL1, FSTL3, FUT9, FXYD1, FXYD3, FYB2, FYCO1, FYN, FZD7, FZD8, GABRB1, GALM, GALNT15, GALNT16, GAN, GAREM1, GAREM2, GAS2L1, GASK1A, GASK1B, GAST, GATD1, GATM, GBP1, GC, GCAT, GCDH, GDPD2, GEM, GFAP, GFPT2, GINS3, GJA1, GJB2, GJB6, GLB1L, GLI1, GLI2, GLI3, GLIPR2, GLIS3, GLP1R, GLUD1, GLUD2, GLUL, GM2A, GMNN, GMPR, GNA14, GNG10, GNG12, GNG5, GOLGA8H, GOLGA8K, GOLGA8M, GOLGA8N, GOLGA8Q, GOLIM4, GORASP1, GPAM, GPC4, GPC5, GPD2, GPM6A, GPM6B, GPR143, GPR37L1, GPR87, GPRC5B, GPRC5C, GPT, GPT2, GRAMD1C, GRAMD2A, GRAMD2B, GRHL3, GRIK4, GRIN2C, GRM3, GRTP1, GSDMC, GSDMD, GSTM2, GSTM4, GSTM5, GYG1, GYG2, H2AC20, H2BC21, HAPLN3, HAUS7, HDHD3, HEPACAM, HEPH, HEPN1, HERC5, HES1, HES5, HESX1, HEY1, HEY2, HHIPL1, HIF3A, HIP1R, HK2, HKDC1, HMG20B, HMGCL, HMGN5, HNF4G, HOPX, HORMAD2, HPDL, HPR, HPSE2, HRH1, HRNR, HS3ST3A1, HS3ST3B1, HSD17B14, HSD17B6, HSD3B7, HSDL2, HSPB8, HVCN1, HYKK, ICAM3, ID1, ID2, ID3, ID4, IDH1, IDH2, IDI1, IDNK, IFFO2, IFI27L2, IFI44L, IFIH1, IFITM2, IFITM3, IFT27, IGFBP5, IGFBP7, IGFN1, IGSF1, IGSF5, IKZF2, IL11RA, IL12A, IL17D, IL17RB, IL17RC, IL20RA, IL22RA1, IL33, IL4, IL40, IMPA2, INHBB, INPPL1, INSIG1, INTU, IQCH, IQCK, IRAG1, IRF2, IRF3, IRF7, ITGA6, ITGA7, ITGAV, ITGB4, ITGB5, ITIH4, ITPKB, ITPR2, IZUMO4, JUN, JUNB, KANK1, KAT2A, KAT2B, KATNAL2, KCNE4, KCNE5, KCNG4, KCNJ10, KCNJ16, KCNN3, KCTD15, KCTD6, KDM3A, KHNYN, KIAA1614, KIAA1671, KIF24, KIF7, KLF15, KLHL21, KLKB1, KNDC1, KNOP1, KREMEN1, KREMEN2, KRTAP5-9, KRTCAP3, LAMA1, LAMB2, LAMB4, LARP7, LATS2, LCAT, LCN12, LCNL1, LDHD, LDLR, LDLRAD1, LEKR1, LFNG, LGALS3, LGALS3BP, LGI1, LGI4, LGR4, LGR6, LHFPL1, LHX2, LIFR, LIPG, LIX1, LMNTD1, LMO2, LMOD1, LOXL4, LPAR3, LPAR4, LPIN3, LPP, LRCOL1, LRIG1, LRIG3, LRP10, LRP4, LRP5, LRRC1, LRRC3B, LRRC43, LRRC8A, LSAMP, LSS, LTBP1, LTBP3, LYN, LYVE1, MACF1, MALRD1, MAMDC4, MAML2, MAOA, MAOB, MAP1LC3B2, MAP3K5, MAP3K6, MAP7D3, MAPK4, MASP1, MAT2A, MB, MBNL3, MCC, MDFIC, MED12L, MEGF10, MERTK, METRN, MFAP3L, MFGE8, MFHAS1, MGAM, MGME1, MGST1, MICALL2, MKLN1, MLC1, MMD2, MMP14, MMP15, MOCS1, MOGAT1, MOK, MOV10, MOXD1, MR1, MRO, MSI1, MSI2, MST1, MSX1, MSX2, MT1A, MT1E, MT1F, MT1G, MT1H, MT1M, MT1X, MT2A, MT3, MTARC2, MTMR10, MTSS2, MTTP, MXRA8, MYBPC1, MYBPH, MYCBPAP, MYH14, MYH15, MYH3, MYL3, MYL5, MYLK, MYO10, MYO15B, MYO3A, MYO6, MYOM1, MYORG, MYOZ1, MZB1, NAALADL2, NACC2, NADK2, NAPSA, NAV1, NBPF20, NCAN, NCKAP5, NDP, NDRG2, NEB, NEBL, NEK6, NEK8, NFATC1, NFATC4, NFE2, NFIA, NFILZ, NHERF1, NHSL1, NID1, NIPSNAP2, NKAIN3, NKAIN4, NLRC5, NMB, NMI, NOD1, NOG, NOTCH1, NOTCH2, NPAS3, NPIPA2, NPL, NPNT, NRARP, NRBP2, NSMF, NT5E, NTM, NTN5, NTNG2, NTRK2, NTSR2, NUDT7, NUDT8, NUP214, NUPR1, NWD1, OAF, OARD1, ODAD2, ODAD3, OGFRL1, OLAH, ONECUT1, OPHN1, OPLAH, ORAI3, OSBPL11, OSGIN2, OTOG, OTOS, OTX1, OXER1, P2RY1, PADI2, PAFAH2, PALLD, PAMR1, PANX3, PAPLN, PAQR6, PAQR8, PARD3, PARD3B, PARP10, PARP14, PARP3, PARP6, PARP9, PATL2, PAX6, PBXIP1, PC, PCED1B, PCSK4, PCSK5, PCYT1B, PDE3A, PDE7B, PDGFC, PDGFRB, PDK4, PDLIM2, PDLIM3, PDLIM4, PDLIM5, PEBP4, PELI2, PER3, PEX11A, PFKFB1, PFKFB2, PFKFB3, PFKP, PGAM2, PGAM4, PGCKA1, PGGHG, PGM1, PHF19, PHF21B, PHGDH, PHKA1, PHKG1, PHLPP1, PHYHD1, PHYHIPL, PI16, PI4K2B, PIEZO1, PIF1, PIH1D2, PIK3IP1, PIPOX, PIRT, PITPNC1, PLA2G3, PLA2G5, PLA2G6, PLAAT4, PLCB3, PLCD1, PLCD3, PLCD4, PLCE1, PLCG1, PLD2, PLEC, PLEKHA4, PLEKHA7, PLEKHB1, PLEKHG1, PLIN1, PLIN3, PLIN4, PLIN5, PLOD2, PLPP3, PLSCR4, PLTP, PLXNB1, PLXNB3, PMP2, PMP22, PNP, PNPLA3, PNPLA7, POFUT3, PON1, PON2, POU2AF3, POU4F1, PPARA, PPARGC1A, PPFIA1, PPP1R13L, PPP1R1B, PPP1R3C, PPP1R3D, PPP1R3G, PPP1R42, PPP2R1B, PPP2R2B, PRCP, PRDM16, PRDM5, PRDX6, PREX1, PREX2, PRICKLE3, PRKCA, PRKD1, PRKG1, PRODH, PRRX1, PRSS35, PRTFDC1, PRTG, PSAT1, PSD2, PSD3, PSENEN, PSTPIP1, PTAR1, PTGDS, PTN, PTPN14, PTPRCAP, PTPRZ1, PTTG1IP, PYGB, PYGM, PYROXD2, RAB11FIP2, RAB13, RAB25, RAB29, RAB31, RAB34, RAD51B, RAET1G, RALGAPA2, RAMP1, RANBP3L, RAPGEF3, RAPSN, RARG, RASA4B, RASD1, RASL10A, RASL12, RASSF4, RASSF8, RAVER2, RBPMS2, RCN1, RCN3, RDH10, RDH16, REEP6, RENBP, REPS1, REST, RFTN2, RFX2, RFX4, RFXANK, RGL3, RGMA, RGN, RGR, RGS16, RGS20, RGS22, RGS9, RHBDF1, RHBDL3, RHOB, RHOBTB3, RHOC, RHOJ, RHPN1, RHPN2, RIGI, RILP, RIN3, RIPK2, RLBP1, RNF135, RNF182, RNF183, RNF213, RNF43, ROBO3, ROM1, ROR1, RORA, RORB, RPE65, RRAD, RREB1, RSPO4, RTP4, RUBCNL, RUFY4, RXRA, RXRG, RYR3, S100A1, S100A13, S100A14, S100A16, S100A2, S100A4, S100B, S1PR1, SAA2, SALL2, SALL3, SAMD11, SAMD9L, SAPCD2, SASH1, SAXO4, SCARA3, SCG3, SCGB2B2, SCN11A, SCPPPQ1, SCRIB, SDC2, SDC4, SDS, SDSL, SEC14L2, SEC14L4, SEC14L6, SELENBP1, SELENOV, SELL, SELP, SEMA3A, SEMA4A, SEMA5A, SEMA6A, SERPINB13, SERPINE2, SERPINI2, SFRP2, SFXN5, SGK3, SH2D4A, SH3BP2, SH3PXD2B, SHROOM1, SHROOM3, SIGIRR, SIK1, SIRPA, SIX3, SIX5, SLC12A4, SLC13A2, SLC13A5, SLC14A1, SLC15A2, SLC16A9, SLC18B1, SLC1A2, SLC1A3, SLC1A4, SLC25A18, SLC25A20, SLC25A33, SLC25A35, SLC25A43, SLC25A48, SLC26A6, SLC26A7, SLC27A1, SLC2A10, SLC35G2, SLC39A11, SLC39A12, SLC41A1, SLC44A3, SLC49A3, SLC4A11, SLC4A2, SLC4A4, SLC51B, SLC5A12, SLC6A11, SLC7A10, SLC7A11, SLC7A2, SLC9B1, SLC9C2, SLCO1C1, SMAD6, SMAD9, SMARCD2, SMIM10, SMIM24, SMO, SMOX, SMURF2, SNED1, SNORC, SNTA1, SNTB1, SNX21, SNX33, SOD3, SON, SORBS1, SORBS3, SORCS2, SOX13, SOX2, SOX21, SOX9, SP110, SPACDR, SPARCL1, SPATA17, SPATA6, SPATC1, SPHK1, SPI1, SPO11, SPOP, SPX, SRPK3, SRPX, SRPX2, SSPN, ST6GALNAC2, STIM2, STIMATE-MUSTN1, STK17B, STK3, STK33, STOM, STON2, STOX1, STRIP2, SUCLG2, SUGCT, SULT1C4, SULT1E1, SYCP2, SYDE1, SYPL2, SYTL4, TAB2, TAPBPL, TBC1D10A, TBL1X, TBX6, TCF7L1, TCF7L2, TEAD1, TEAD3, TEP1, TESK2, TET1, TEX15, TEX26, TEX9, TFAP2A, TFAP2C, TFCP2L1, TGFB2, TGFBR3, TGIF1, TGIF2, THBS4, THSD1, TIMP3, TJP2, TLCD1, TLCD4-RWDD3, TLE1, TLR3, TLR4, TMBIM1, TMC1, TMC6, TMEM164, TMEM176A, TMEM176B, TMEM220, TMEM225B, TMEM229A, TMEM253, TMEM47, TMEM94, TMPRSS5, TMT1A, TMT1B, TNC, TNFRSF10C, TNFRSF11B, TNFRSF1A, TNFSF18, TNFSF4, TNIK, TNNI1, TNS3, TOB1, TOB2, TOGARAM2, TOM1L2, TP53, TP53BP2, TPCN1, TPD52L1, TPP1, TPPP2, TPPP3, TRAF1, TRAK1, TREX1, TRIB1, TRIM21, TRIM29, TRIM47, TRIM56, TRIM66, TRIP10, TRIP6, TRPS1, TRPT1, TRPV3, TSC22D4, TSNARE1, TSPAN12, TSPAN6, TST, TTC12, TTC23, TTC38, TTC4, TTLL3, TTLL4, TTLL6, TTPA, TTYH1, TTYH2, TULP3, UAP1L1, UBA7, UBTD1, UNC13D, UNC5CL, USH1C, USP40, VANGL1, VAV3, VAX2, VCAN, VCX3B, VEGFC, VIM, VPREB3, VSIG10, VSIR, VSX1, VWA3A, VWA3B, VWCE, WASF3, WASHC3, WBP2NL, WDR31, WDR45, WDR49, WEE2, WFDC10B, WFDC3, WFIKKN1, WFIKKN2, WFS1, WNT7A, WWC1, WWOX, WWTR1, XAF1, XKRX, YAP1, YBX3, YOD1, ZBTB20, ZBTB47, ZBTB7B, ZBTB7C, ZC3H12A, ZFAND5, ZFAND6, ZFHX3, ZFHX4, ZFP36L1, ZFP41, ZHX2, ZHX3, ZIC1, ZIC2, ZIC5, ZMAT1, ZMIZ1, ZMYND12, ZMYND15, ZNF19, ZNF217, ZNF334, ZNF385A, ZNF396, ZNF423, ZNF438, ZNF521, ZNF621, ZNF680, ZNF703, ZNF784, ZNF878, ZNF98, ZNRF3, ZP2

Column: mmc3.xlsx-Table_S3-Unnamed_6
Genes (1402): A2ML1, AADAT, AASS, ABCA1, ABCA4, ABCC11, ABCC9, ABCD2, ABHD1, ABHD15, ABI1, ABLIM1, ACAA2, ACACB, ACADS, ACADVL, ACBD4, ACBD7, ACCS, ACKR2, ACKR3, ACOT1, ACOT11, ACOT9, ACOX2, ACP6, ACSBG1, ACSF2, ACSL6, ACSS1, ACSS3, ACTMAP, ADA, ADAM21, ADAMTS17, ADAMTSL4, ADAMTSL5, ADD3, ADGRA3, ADGRB1, ADGRD2, ADGRG1, ADGRV1, ADHFE1, ADIRF, ADORA2B, ADRA1A, ADRB1, AEBP1, AFF1, AGBL2, AGFG2, AGT, AGTRAP, AHCYL1, AHCYL2, AHNAK, AIF1L, AIFM3, AK4, AKAP3, AKAP7, ALB, ALDH1A1, ALDH1L1, ALDH2, ALDH3B1, ALDH6A1, ALDH7A1, AMOT, AMY2A, AMZ2, ANGPTL4, ANKDD1A, ANKFN1, ANKHD1, ANKK1, ANKRD45, ANKRD9, ANO8, ANOS1, ANTXR1, ANXA2R, ANXA4, APC, APC2, APCDD1, APLN, APOBEC2, APOC1, APOE, APOL3, APOL6, AQP4, AQP6, ARAP1, ARAP2, ARHGAP24, ARHGAP31, ARHGAP5, ARHGEF10, ARHGEF10L, ARHGEF12, ARHGEF16, ARHGEF26, ARHGEF4, ARHGEF40, ARHGEF6, ARMH1, ARR3, ARSA, ARSD, ARSJ, ARSL, ART4, ASAP2, ASAP3, ASB4, ASPH, ASPNAT, ASRGL1, ATL2, ATP10B, ATP13A4, ATP13A5, ATP1A2, ATP1A4, ATP1B2, AWAT1, AXDND1, AXL, B3GALT1, B3GALT5, B4GALNT4, BAALC, BATF2, BAZ2B, BBOX1, BBS2, BCAM, BCAN, BCAR3, BCAT2, BCKDHB, BCL2, BCL2L12, BCL6, BCR, BDH2, BEND7, BHLHE40, BHMT, BHMT2, BICC1, BIRC7, BLID, BMP2K, BMP7, BMPR1B, BOC, BRINP2, BTBD17, C10orf105, C10orf143, C11orf65, C12orf60, C14orf93, C16orf86, C16orf89, C16orf96, C17orf114, C19orf18, C19orf67, C1QL2, C1QTNF8, C1orf185, C1orf198, C1orf54, C20orf96, C22orf31, C2orf72, C2orf76, C4orf36, C5, C8orf48, C9orf43, CA12, CABLES1, CACHD1, CACNB2, CADM1, CALCB, CALML6, CAMK2G, CAMKMT, CAPG, CAPN2, CAPN8, CAPS, CAPS2, CASKIN2, CASP7, CASTOR1, CAT, CATSPER3, CATSPERE, CATSPERT, CBLN3, CBR3, CBS, CCDC102A, CCDC116, CCDC159, CCDC160, CCDC17, CCDC190, CCDC194, CCDC78, CCDC8, CCDC80, CCDC87, CCDC9B, CCN1, CCN6, CCND3, CCT6B, CD109, CD19, CD302, CD38, CD40, CD72, CD82, CDC14A, CDC42EP4, CDH20, CDH24, CDH26, CDHR3, CDNF, CECR2, CEP152, CEP85L, CERS1, CFAP70, CGNL1, CGRRF1, CHAD, CHD9, CHDH, CHI3L1, CHKA, CHPT1, CHRDL1, CHST1, CHST10, CHST14, CHST3, CHST7, CIDEC, CIMAP3, CIMIP6, CKB, CLDN10, CLEC16A, CLMB, CLTRN, CLU, CLYBL, CMYA5, CNN3, CNPY1, CNTFR, COL16A1, COL23A1, COL27A1, COL28A1, COL5A3, COPS7B, COPZ2, COQ10A, COQ9, CPE, CPQ, CPSF4L, CPT1A, CPT2, CRACR2B, CRADD, CRB1, CRB2, CRTAP, CRYGN, CSF1, CSGALNACT1, CSRP1, CST3, CTDSP1, CTF1, CTH, CTNNA2, CTNND2, CTSH, CTSO, CTXND1, CUBN, CYBRD1, CYP11A1, CYP27A1, CYP2J2, CYP3A43, CYP4F11, CYP4V2, CYSTM1, D2HGDH, DAAM2, DBX2, DCHS2, DCT, DCUN1D1, DCXR, DDAH1, DDIT4L, DDO, DDX60, DECR1, DGAT2L6, DGKG, DGKZ, DGLUCY, DHRS3, DHX58, DIAPH3, DIO2, DIPK1C, DLL1, DMGDH, DMRTA1, DNAH7, DNAI3, DNAJB13, DNASE2, DNHD1, DOCK1, DOCK7, DPEP3, DPF3, DPH6, DRC10, DRC11, DSC1, DST, DTNA, DTX1, DYNLRB2, EAF2, ECHDC2, EDNRB, EFEMP1, EFEMP2, EFHB, EFHC2, EFHD1, EFR3B, EGLN3, EHD2, EHD4, EHHADH, EHMT1, EIF2S3B, EIF3E, ELMO2, ELOVL2, ELP4, EMC2, EMID1, EMILIN1, EML3, EMX2, ENDOU, ENHO, ENKUR, ENO1, ENO3, ENTPD1, ENTPD2, ENTREP1, EPAS1, EPHA2, EPHB1, EPHB4, EPHX1, EPHX2, EPM2A, EPOR, ERBB2, ERI3, ERLIN2, ERMAP, ERN2, ESRRG, ETFA, ETNPPL, EVA1A, EVC, EVC2, EYA1, EYA2, EZR, F10, F11, F3, F8, FADS2, FAH, FAM107A, FAM111A, FAM151A, FAM167A, FAM171A1, FAM171B, FAM181A, FAM181B, FAM184A, FAM227B, FAM240C, FAM86B2, FANK1, FAS, FAT1, FAXDC2, FBLN1, FBXL7, FBXO24, FBXO39, FCGRT, FCN2, FEM1C, FERMT2, FGD4, FGD6, FGF1, FGF2, FGFR1, FGFR2, FGFR3, FGFRL1, FGGY, FGL1, FHIT, FIBIN, FIGN, FKBP10, FLACC1, FLG, FMN2, FMO2, FMO4, FMO5, FN3K, FNBP1, FNDC3B, FNDC7, FOXO1, FREM2, FRMPD2, FSIP2, FSTL1, FSTL3, FUT9, FXYD1, FXYD3, FYCO1, FYN, FZD2, FZD6, FZD8, FZD9, GABRA2, GABRB1, GABRG1, GALM, GAREM1, GAREM2, GAS2L1, GASK1A, GASK1B, GATD1, GBP7, GC, GCAT, GCDH, GDPD2, GEM, GFAP, GINS3, GJA1, GJB2, GJB6, GLI1, GLI2, GLI3, GLIPR1L1, GLIS3, GLUD1, GLUD2, GLUL, GNA14, GNAQ, GNG12, GNG5, GOLGA8M, GOLGA8O, GOLGA8T, GOLGB1, GOLIM4, GPAM, GPC4, GPC5, GPD2, GPM6A, GPR143, GPR146, GPR171, GPR37L1, GPR39, GPRC5B, GPRC5C, GPT, GPT2, GRAMD1B, GRAMD1C, GRAMD2B, GRIN2C, GRM3, GRTP1, GSDMC, GSDMD, GSTM2, GSTM4, GSTM5, GSTT2, GSTT2B, GYG1, HAUS4, HDDC2, HDHD3, HEPACAM, HEPH, HEPN1, HES1, HES5, HESX1, HEY2, HGF, HHIPL1, HIF3A, HIGD2B, HIP1R, HKDC1, HMCN2, HMG20B, HMGN5, HNF4G, HOPX, HORMAD2, HPDL, HPR, HPSE2, HRH1, HRNR, HS3ST3A1, HSBP1L1, HSD17B14, HSD17B6, HSD3B7, HSDL2, HTRA1, HYKK, ICAM3, ID2, ID4, IDH1, IDH2, IDNK, IFFO2, IFNAR2-IL10RB, IFT27, IGFBP7, IGFN1, IGSF23, IGSF5, IKZF2, IL17D, IL17RB, IL17RC, IL20RA, IL33, IL6R, IMPA2, INHBB, INPPL1, INTU, IQCH, IQCK, IRAG1, IRF2, IRF3, ITGA6, ITGA7, ITGAV, ITGB4, ITGB5, ITGB7, ITIH4, ITM2C, ITPKB, ITPR2, IZUMO4, JARID2, KANK1, KAT2B, KATNAL2, KBTBD12, KCNA2, KCNJ10, KCNJ14, KCNJ16, KCNK5, KCNN3, KCNRG, KCTD15, KDM3A, KHNYN, KIAA1614, KIAA1671, KIAA1755, KIAA1958, KIF19, KIF24, KLF1, KLF15, KLHL21, KLKB1, KNDC1, KNOP1, KREMEN1, KRT8, KRTAP5-10, KRTAP5-9, LAMA1, LAMB2, LARP7, LATS2, LCAT, LCN12, LCNL1, LDHC, LDHD, LEKR1, LFNG, LGALS3, LGI1, LGI4, LGR4, LGR6, LHFPL1, LHFPL6, LHX2, LIFR, LIMS1, LMNTD1, LMOD1, LOXL4, LPAR3, LPIN1, LPIN3, LPP, LRIG1, LRP1, LRP10, LRP4, LRP5, LRRC3B, LRRC43, LRRC52, LRRC75A, LRRC8A, LSAMP, LTBR, LY6K, LYLDT1, LYN, LYPD6, LYVE1, MACF1, MALRD1, MAML2, MAOA, MAOB, MAP3K5, MAP3K6, MAP3K8, MAP7D3, MAPDA, MAPK10, MAPK11, MAPK12, MAPK4, MAPKAPK3, MARVELD1, MASP1, MAST4, MAT2A, MCC, MCOLN2, MDFIC, ME1, MED12L, MEGF10, MEIS1, MEIS2, MERTK, METRN, MFAP3L, MFGE8, MFHAS1, MGAM, MGLL, MGME1, MGST1, MICALL2, MID1, MKLN1, MLC1, MLYCD, MMD2, MMP15, MOGAT1, MOK, MOV10, MOXD1, MPST, MR1, MRAS, MRO, MSANTD4, MSI1, MSI2, MSRB3, MST1, MSTN, MT1A, MT1E, MT1F, MT1G, MT1H, MT1M, MT1X, MT2A, MT3, MTAP, MTARC2, MTMR10, MTSS2, MTTP, MXD4, MXRA8, MYBPC1, MYCBPAP, MYH14, MYH15, MYH3, MYL1, MYL3, MYLK, MYO10, MYO15B, MYO6, MYOM1, MYORG, MYOZ1, MZB1, NAALADL2, NACC2, NADK2, NAGLU, NANOG, NAPSA, NCAN, NCKAP5, NDP, NDRG2, NEBL, NEK6, NEK7, NEK8, NEO1, NEURL2, NFATC1, NFATC2, NFATC4, NFE2L2, NFIA, NFKB2, NHERF1, NHSL1, NID1, NIPSNAP2, NKAIN3, NKAIN4, NKX2-2, NMI, NOL3, NOTCH1, NOTCH2, NOTUM, NPAS3, NPHP3, NPL, NQO1, NR1D1, NR2E1, NR4A3, NRAP, NRARP, NRBP2, NRCAM, NRP1, NT5C2, NT5DC4, NT5E, NTM, NTN5, NTNG2, NTRK2, NTSR2, NUDT7, NUDT8, NUPR1, NWD1, NXPE4, OAF, OARD1, OGFRL1, OLAH, OLFM2, OPHN1, OPLAH, OSBPL11, OSGIN1, OSMR, OTOS, OTUD6A, OTX1, P2RY1, PACSIN3, PADI2, PAFAH2, PALLD, PAMR1, PAPLN, PAQR6, PAQR8, PARD3, PARD3B, PARP10, PARP3, PARP9, PARVA, PATL2, PAX6, PBXIP1, PC, PCBD2, PCSK4, PCSK5, PCTP, PCYT1B, PDE3B, PDE6H, PDE7B, PDGFC, PDGFRB, PDK4, PDLIM3, PDLIM5, PEBP4, PELI2, PER3, PEX11A, PEX2, PFKFB1, PFKFB2, PFKFB3, PFKP, PGCKA1, PGGHG, PGM1, PHF21B, PHGDH, PHKA1, PHKG1, PHLPP1, PHYHD1, PI4K2B, PIEZO1, PIF1, PIGA, PIH1D2, PIK3C2A, PIPOX, PIR, PITPNC1, PLA2G3, PLA2G5, PLAC9, PLCB3, PLCD1, PLCD4, PLCG1, PLD2, PLEKHA7, PLEKHB1, PLEKHF1, PLEKHG1, PLEKHS1, PLIN1, PLIN2, PLIN3, PLIN4, PLIN5, PLK5, PLN, PLOD2, PLPP3, PLSCR4, PLTP, PLXNB1, PLXNB3, PMP2, PMP22, PNPLA3, PNPLA7, POFUT2, POFUT3, POLD4, POLM, PON1, PON2, POU2AF3, POU4F1, PPARA, PPARGC1A, PPFIA1, PPIC, PPP1R13L, PPP1R16A, PPP1R1B, PPP1R3C, PPP1R3D, PPP1R3G, PPP2R1B, PPP2R5A, PRAMEF6, PRCP, PRDM16, PRDM5, PRDX6, PREX1, PREX2, PRICKLE3, PRKCA, PRKG1, PRODH, PRR15L, PRR5, PRRX1, PRSS35, PRTFDC1, PSAT1, PSD2, PSD3, PTAR1, PTCH1, PTGDS, PTGFRN, PTN, PTPN14, PTPRCAP, PTPRZ1, PYGM, PYROXD2, RAB11FIP2, RAB13, RAB25, RAB31, RAB34, RABL3, RAD51B, RAMP1, RANBP3L, RAPGEF3, RARG, RASL12, RASSF4, RASSF8, RBM38, RBM43, RBMS2, RBP1, RCN1, RDH10, RELL1, REN, RENBP, REPS1, RERG, REST, RFTN2, RFX2, RFX4, RFXANK, RGCC, RGL3, RGMA, RGN, RGR, RGS20, RGS22, RGS3, RHBDF1, RHBDL3, RHOBTB3, RHOJ, RHOQ, RHPN2, RIDA, RILP, RIN2, RLBP1, RNF135, RNF182, RNF183, RNF213, RNF43, RNPC3, ROBO3, ROM1, ROPN1B, ROR1, RORA, RORB, RPE65, RPP25L, RPS6KA2, RREB1, RSPH4A, RSPO4, RUBCNL, RUFY4, RXRA, RXRG, RYR3, S100A1, S100A13, S100A14, S100A16, S100A2, S100B, S1PR1, SALL2, SALL3, SAMD11, SAMD15, SAMD4A, SAMD9L, SARDH, SASH1, SAT1, SAXO1, SAXO4, SCARA3, SCG3, SCML1, SCN11A, SCPPPQ1, SCRIB, SDC2, SDC4, SDS, SDSL, SEC14L2, SEC14L3, SEC14L6, SELENBP1, SEMA4A, SEMA4B, SERPINE2, SFXN5, SGCD, SGK3, SGO2, SGSH, SH2B2, SH2D4A, SH3BP2, SH3PXD2B, SH3RF1, SHROOM1, SHROOM2, SHROOM3, SIGIRR, SIPA1, SIRPA, SIX3, SIX5, SLC10A6, SLC12A4, SLC13A5, SLC14A1, SLC15A2, SLC15A5, SLC16A11, SLC16A9, SLC18B1, SLC1A2, SLC1A3, SLC1A4, SLC20A1, SLC25A18, SLC25A20, SLC25A29, SLC25A33, SLC25A35, SLC25A43, SLC25A48, SLC27A1, SLC28A2, SLC2A10, SLC2A12, SLC2A4, SLC2A4RG, SLC30A1, SLC39A11, SLC39A12, SLC3A2, SLC41A1, SLC44A3, SLC48A1, SLC49A3, SLC4A11, SLC4A2, SLC4A4, SLC6A11, SLC7A10, SLC7A11, SLC7A2, SLC9B1, SLC9C2, SLCO1C1, SLITRK2, SMARCD2, SMIM10, SMO, SMOX, SMTN, SMURF2, SNORC, SNTA1, SNTB1, SNX21, SNX33, SOD3, SON, SORBS1, SORBS3, SORCS2, SOX13, SOX2, SOX21, SOX5, SOX9, SP110, SPACDR, SPAG8, SPARCL1, SPATA25, SPATA6, SPATC1, SPDYC, SPI1, SPOP, SPRING1, SPRY2, SPTBN5, SPX, SREBF1, SRPX2, SSPN, ST3GAL4, STARD13, STIMATE-MUSTN1, STK17A, STK17B, STK3, STK33, STON2, STOX1, STRIP2, SUCLG2, SUGCT, SULT1C4, SYNE1, SYPL2, SYT17, SYT9, SYTL4, TAF1C, TAF6L, TAPBPL, TBC1D10A, TBL1X, TBX5, TBX6, TCF7L1, TCF7L2, TDRD1, TDRD3, TEAD1, TEAD3, TECR, TECTB, TEF, TESK2, TET1, TEX15, TEX46, TFAP2C, TFCP2L1, TFRC, TGFB2, TGFBR3, TGIF1, TGIF2-RAB5IF, THBS4, THNSL2, THSD1, TIFAB, TIMP3, TIPARP, TKT, TLCD1, TLCD4, TLCD4-RWDD3, TLE1, TLR4, TMBIM1, TMC1, TMCO4, TMCO5A, TMEM164, TMEM176A, TMEM176B, TMEM184B, TMEM220, TMEM225B, TMEM229A, TMEM253, TMEM255B, TMEM51, TMEM94, TMPRSS3, TMPRSS5, TMT1A, TNFRSF10C, TNFRSF11B, TNFRSF1A, TNIK, TNNT1, TNS3, TOM1L2, TOMM20L, TP53, TP53BP2, TPCN1, TPD52L1, TPP1, TPPP2, TRAF1, TRAF3IP2, TRAF4, TRAK1, TRDN, TREX1, TRIB1, TRIM21, TRIM29, TRIM47, TRIM56, TRIM60, TRIM66, TRIM8, TRIP10, TRIP6, TRPM3, TRPS1, TRPT1, TRPV3, TSC22D4, TSPAN12, TSPOAP1, TST, TTC12, TTC23, TTC34, TTC38, TTC4, TTLL4, TTLL6, TTPA, TTYH1, TTYH2, TULP3, TXNL4B, UAP1L1, UBA7, UBTD1, UNC13D, UNC5CL, UNC93B1, USP40, VAMP8, VASN, VAV3, VCX3B, VEGFA, VEGFC, VSIG10, VSIR, VSX1, VWA3B, WASF2, WASF3, WASHC3, WBP2NL, WDR31, WEE2, WFDC1, WFDC10A, WFDC10B, WFDC3, WFS1, WIF1, WNT7B, WT1, WWC1, WWOX, XAF1, XKRX, YAP1, YBX3, ZBTB20, ZBTB42, ZBTB7B, ZBTB7C, ZC2HC1C, ZC3H12A, ZC3H12C, ZFAND6, ZFHX3, ZFHX4, ZFP36L1, ZFYVE21, ZHX2, ZHX3, ZIC1, ZIC2, ZIC3, ZIC4, ZIC5, ZMAT1, ZMYND12, ZMYND15, ZNF19, ZNF334, ZNF396, ZNF404, ZNF423, ZNF444, ZNF492, ZNF516, ZNF521, ZNF621, ZNF676, ZNF680, ZNF703, ZNF728, ZNF844, ZNF98, ZNRF3, ZSWIM6
